Source: Rummagene, which extracts columns of genes from supplementary tables. Genes are given as human symbols even where the study used another organism, and not in the table's order.

Genes (5): TP53, SPP1, TNF, NOS2, ACOT1
Column: 5560676.f1.pdf-1-Molecule

Genes (12): PRKCE, ZNF512, PPARA, ZNF461, ITIH4, HMGCS2, ACOT1, HNF4A, HEATR4, ACOT7, UBC, HIBCH
Column: 5560676.f1.pdf-2-node1

Genes (11): PRKCE, UBC, ACOT8, HEATR4, ZNF483, IL2, ECH1, EHHADH, PPARA, CXADR, TECR
Column: 5560676.f1.pdf-2-node2

Genes (11): EHHADH, ACOT1, ZNF461, PPARA, HEATR4, UBC, HMGCS2, ZNF483, ACOT7, PLSCR2, HNF4A
Column: 5560676.f1.pdf-3-HIBCH

Genes (12): EHHADH, ZNF677, ACOT8, ACOT1, HEATR4, ZNF461, PLSCR2, HMGCS2, ZNF512, ECH1, ZNF483, UBC
Column: 5560676.f1.pdf-3-ACOT1

Genes (21): HEATR4, ACOT8, ZNF677, ACOT1, CXADR, EHHADH, ITIH4, ZNF512, HMGCS2, ECH1, UBC, PPARA, ZNF461, PLSCR2, HIBCH, ACOT7, TECR, PRKCE, IL2, ZNF483, HNF4A
Column: 5560676.f1.pdf-4-Unnamed_0

Paper: PMC11611406
